Paper: PMC13721155
Source: Rummagene, which extracts columns of genes from supplementary tables. Genes are given as human symbols even where the study used another organism, and not in the table's order.

Column: ja6c17366_si_001.pdf-12-C1
Genes (8): C3, C4A, C5, C6, C9, NUCLEOLIN, PLAC8, SUPT20H

Column: ja6c17366_si_001.pdf-12-C2
Genes (8): C12orf57, C3, C4A, C5, C6, C7, C9, SUPT20H

Column: ja6c17366_si_001.pdf-12-C3
Genes (8): C12orf57, C2, C4A, C5, C7, C9, PSMD1, SUPT20H

Column: ja6c17366_si_001.pdf-12-C18
Genes (7): ATP5PF, C12orf57, F2, F3, F5, NUCLEOLIN, TBL1XR1
